Paper: PMC3592848
Gene lists read by software from the paper's tables and supplementary files (Rummagene). Names were converted to human gene symbols, whatever the organism studied; row order is not kept.

Column: pone.0057243.s002.xls-Sheet1-Unnamed_1; pone.0057243.s003.xls-Sheet1-Table_S3; pone.0057243.s001.xls-Sheet1-Table_S1
Caption: <0.001 (Table 2; a complete list of all PSNP- trend values is available in **Table S2**)  P values of linear trend for 3,985 SNPs in immune related genes: U. S. Radiologic Technologists Study and University of Texas M. D. Anderson Cancer Center Study of papillary thyroid cancer. (XLS)  Click here for additional data file
Genes (197): TGFBR1, IRF2, NR3C1, FKBP1A, ITGA4, TFF3, IL12A, IL18R1, HCLS1, IL6, ITGA2, NCF2, NOD2, ITGB1, C5, DEFB118, KPNA1, IL1R2, ALOX12, TNFRSF10C, MICA, C9, MUC1, MUC15, ALOXE3, CD83, MUC19, FOXO3, MUC4, SMAD4, IRF9, BMP2, TCF7, MUC12, EIF2AK2, IRF5, PTPN7, SERPINA5, GDF15, ITGB4, BMP6, HEMGN, IL1R1, IL1A, BCO2, SMAD2, MYB, TGFA, CSF2, CD180, ILF2, MASP2, KITLG, BMP15, IRF4, LTF, CXCL10, IRF7, PGLYRP2, ALOX5AP, DEFA5, MUC3B, MASP1, IL12RB2, IL10, SPINK5, MUC13, S100A9, MIF, ALOX5, TCF7L1, BMPR1A, ILF3, TNFSF10, MMP9, IFNGR2, C1RL, KIT, CXCL8, LTA4H, PTGDR, ALOX15B, CCL5, SOCS2, STAT3, TNFRSF1A, SMAD3, BMPR2, CADM1, TLR4, IL1B, DEFB1, CCR6, HLA-B, PTGS1, SPP1, NFKB1, IFNA1, IRF3, MMP7, FCGR2A, IFNLR1, PTGS2, IFNG, TBXAS1, C4B, NOS2, DEFA1, FCGRT, ITGA6, SPARC, TLR9, ITGB3, MYD88, MPO, CD9, TNFRSF11A, TICAM1, VCAM1, LY96, NCF4, IRF1, IFNB1, IL2, CD209, BLNK, ITGA7, C3AR1, MGST2, IL23R, TLR2, SOCS3, DPEP1, BMP4, C3, MUC7, IFNE, TNFSF11, C5AR1, PTGIS, IL13RA2, IL16, LTBR, TLR3, C1QBP, DLG5, DEFB127, CTLA4, MSR1, ALOX15, PRDM1, TRADD, CD14, PTGDS, PAX5, CAMP, MBL2, IFNK, IL1RN, CD55, IL2RA, CYBA, CRP, CCL1, PTPRC, DEFA3, C1S, CCN2, TCF7L2, IL12RB1, HPGD, MMP2, EDNRB, MMP8, LMAN1, NFKB2, AKR1C3, IL13RA1, NOG, IL12B, IRAK4, FCGR3A, IL33, DMBT1, TIGIT, PLAA, C7, C8G, IL6R, GGT1, C6, ICAM1, TNFRSF14, CXCR2, CXCR4, IL5RA, MMP1
